Paper: PMC13657319
Gene lists read by software from the paper's tables and supplementary files (Rummagene). Names were converted to human gene symbols, whatever the organism studied; row order is not kept.

Column: pone.0360305.s001.xlsx-Sheet1-Symbol
Genes (1372): CXCR3, VAV2, PPP3CC, IL4R, PPARD, NR5A1, CMTM7, IFNL1, PSMD10, BCL3, IL1A, JAG1, DEFB104B, ANGPTL3, DEFB132, PIK3CD, TGFBR1, SLPI, LILRB3, DEFB107B, FCGR3A, SEMA4F, MTNR1A, TAPBP, ICAM2, IGF1R, NR1I3, NFKBIZ, CCL20, AGT, WNT5A, FABP5, DEFB116, ESRRA, EDN2, PTH2, NMBR, IL32, C5, HSPA8, GHRH, CALCB, AVP, SPP1, ANGPT1, BPIFB6, THPO, CX3CL1, RLN1, DEFA1B, PTH2R, RAC1, CGA, PDYN, CCL4L2, SBDS, PIK3CB, MAP2K1, CTSS, NR0B2, HLA-DRB5, GPHB5, TNFRSF13C, IFNGR1, PRDX1, FCGR2B, RAC3, ANGPT4, PTH1R, IL15, CETP, ELAVL1, BRD8, AKT1, UMODL1, EED, FIGNL2, CCL22, AMHR2, FGF1, CBLC, CSH1, IL6ST, IFNA10, ANXA6, HLA-DOA, IRF5, R3HDML, CCL14, CCK, BST2, SKIC2, CER1, EREG, ZC3HAV1, TFRC, GDNF, ACTA1, NCR2, CHGB, CCR7, SLIT1, PSMD3, NFKBIA, SEMA4D, ACVR2B, TNFRSF6B, CD72, PRLH, IL19, SEMA6B, TMSB4X, CXCL17, DEFB123, OSM, FGF8, GZMB, HLA-DPA1, KIR2DL5A, BPIFA2, PPP3CA, BMP8A, CD86, PAEP, NR2C1, GDF11, CANX, GRP, HLA-DMB, CSF3, S100A6, NR1D1, VGF, SLC11A1, FABP3, CRABP1, ADRM1, IL23A, FLT1, SDC4, ENG, TMSB10, IL20RA, PGLYRP1, TMSB15B, IREB2, NEDD4, CRIPTO3, ACKR1, FGF20, GIPR, MAP3K14, PIK3CG, FAS, VCAM1, CDK4, CD1D, C8G, TRHR, CHIT1, ARG2, TNFSF14, CCN1, TNFRSF4, CCL17, GDF5, PI15, IL17F, NRAS, REG3G, FCN2, TNFSF15, TLR7, VIPR1, PRKCQ, ACTG1, AP3B1, AMH, PLAU, CALCRL, MAVS, INHBE, PAK2, NCR1, MAPK3, ACO1, CD22, INPP5D, PTHLH, PPP4C, PDGFC, RXFP2, MMP9, IL36R, CRLF1, IFNA4, TRH, MAPK1, ZC3HAV1L, CCL23, IKBKE, CDC42, MMP12, CCR9, HSPA5, EPPIN, ALB, CGB7, CCL1, RFX5, STAT3, TANK, TOR2A, NR2F2, PNOC, CCL4L1, CMTM1, NPPC, SCTR, IL17B, CD40LG, LHB, PGF, S100A13, FABP12, FGF4, CCL26, OXTR, CLCF1, PTPRC, VDR, APOD, IL11, IL31RA, HSPA1L, IL20RB, TLR1, NUDT6, PTGDS, DEFA1, THRA, ACKR2, ERAP2, PLTP, HTR3E, OPRM1, GRB2, NFKBIB, IL18RAP, BMPR1A, COLEC12, KIR2DS4, OPRL1, GHR, CSK, IL2RB, DEFB103B, ADCYAP1R1, IFNA5, KIR2DS1, IL17D, LCN15, KLRC4, MSTN, LTBP4, ORM1, CX3CR1, PML, TXLNA, RXFP3, IGF2, CD3D, S100A1, CCL7, IFNA14, KLKB1, PPP3CB, SHC1, CALCR, CD320, FABP9, HLA-F, FGF19, PMP2, CXCR2, GMFB, BMP15, CD244, SEMG2, HLA-E, TPM2, CMTM8, PAK1, PTGER1, CXCR6, TAC1, CIITA, CD81, S100A3, TNFRSF10A, TAFA2, LCNL1, TPT1, DEFB105B, FGF23, IL22RA1, NDP, NPR3, HTN1, KIR3DL1, ANGPTL1, CCL11, CCR5, CRLF3, TCF7L2, IRF1, EPO, HCK, IL6R, CXCL5, IL37, IL23R, HLA-DPB1, NR2C2, MCHR1, RBP4, NPR1, SCT, PDK1, GDF10, REG1A, DEFB131A, PSMD2, CXCL9, TFR2, HLA-DRB3, GPR17, NCK1, PPY, AGRP, CD14, S100A10, AGTR1, PLAUR, DEFB121, IL17RD, CCL13, ANGPTL6, GPER1, FGFR4, PTGDR2, LCP2, IL17RA, SDC1, IL25, CCL27, PSMD1, ECPAS, BPIFA1, FABP6, ACVR2A, IL7R, TEK, PSME2, APLN, NGFR, KDR, CD1E, NTF3, CXCR4, IFNA1, PTGDR, DEFB135, FGF18, BTK, BMP1, PI3, RNASEL, SERPINA3, PSME3, ACVRL1, ENDOU, CSH2, RNASE7, CCR1, C3, PDGFA, PPP3R2, HMGB1, PDGFD, GDF9, ICAM1, TNFAIP3, MYDGF, CD8A, MCHR2, NGF, CYSLTR2, DEFA5, PMCH, PROC, LCK, GH1, SEMA3G, TRPC4AP, TGFBR2, HLA-G, HTR3D, CAMP, APOBEC3C, HDGFL3, TNFRSF10C, SEMA3A, CHGA, QRFP, HJV, IFNAR1, KIR2DS5, ISG20, PSMD11, TAPBPL, ADM, GPHA2, NOS1, CD40, TNFRSF17, SFTPD, FGF7, SECTM1, TGFA, PSMC2, CSF2RA, IL36A, SH2D1A, NR4A2, LHCGR, LANCL1, PLXND1, GHSR, S1PR2, KLRC2, TACR1, PSMD7, TNFRSF11B, INSL4, RETNLB, ESM1, TNFRSF10D, CSF2RB, IFNA17, SEMA5A, GKN1, IL1RAP, ABCC4, CSRP1, CCL8, GDF6, NFATC3, OSMR, TKFC, TNFRSF18, DEFB115, SEMA4C, PRTN3, TNFSF12, KLRC3, TNFRSF12A, MAPT, STING1, FCGR3B, IL36RN, CAT, PPP3R1, PDIA3, PGC, PLXNA1, GRAP2, SEMA6A, HTR1A, DEFB106A, IL22RA2, CALCA, IL12A, ZAP70, S100A14, CD3E, IL1R1, SLURP1, SEM1, HTN3, HRAS, PSPN, IFNW1, DCD, ADRB1, HSPA1A, CRP, S1PR1, BMPR1B, INS, IDO1, FGF13, APOH, AMELX, AVPR2, RXRB, NR6A1, INHA, PRKCB, PRDX2, VEGFC, CTLA4, GNRH1, AHNAK, PENK, FLT3, TGFBR3, THRB, CCL2, GBP2, GH2, IL20, INSL3, CD4, BMP6, MLN, CTSE, GREM1, CSHL1, AZGP1, SRC, BMP2, LIFR, AZU1, CYSLTR1, OPRD1, CHP2, NCK2, PDGFB, S100P, NR1H4, KIR2DL1, PGRMC2, FAM3B, CD1A, CCR4, MARCO, PLXNA2, DEFA6, ANGPTL7, FGF6, CD79A, MAPK8, CD74, GDF15, MANF, PRLHR, RXRA, IL13RA1, LYN, SEMA6D, FGF3, BCL10, IL9R, PCSK2, UTS2, FPR1, CREB1, SEMA3F, SEMA6C, DEFB131B, GNRHR, NR3C2, LALBA, DEFB118, RLN3, GNLY, BID, ANGPTL4, CCL3, PGLYRP4, NOS2, PYY, NFATC4, CARD11, HCST, ACKR3, PAK3, IFITM1, C5AR2, LIF, GALR3, RELA, DEFB106B, IL33R, CCL3L3, ERAP1, PGR, IL27RA, CD28, GPI, SSTR1, CGB3, LTB4R, MPL, IL17C, GREM2, FLT3LG, FGR, TNFRSF21, MR1, TAP2, EDN1, PLXNC1, IL18R1, CXCL1, TMPRSS6, SOS2, CRLF2, CCR8, FGF9, SEPTIN7, MLNR, ARAF, PLXNB2, IRF3, IL26, DEFB136, TNF, RLN2, AREG, CCL28, IFNA2, NPY, SPINK5, SCGB3A1, VEGFD, IL21, PTX3, TMSB15A, DEFB114, APLNR, NENF, ISG15, KIR2DS3, PTK2, CSPG5, S100A5, PPIA, MBL2, IL31, IFNA16, NRG1, CCL16, CGB2, PSMC3, ACKR4, HSPA2, IFNLR1, SSTR5, NR1H3, CCR10, IL10RB, KLRD1, CRIM1, IL21R, FGFR3, IL12B, LCN9, ADIPOR2, NR4A1, LECT2, SDC3, NLRX1, CRHR1, TAFA1, PDF, FGFR1, NFKBIE, HNF4G, TBK1, IFNA7, ROBO1, DDX17, JUND, TGFB1, LCN10, IL5, AGER, CD209, PLA2G2A, PAK5, SLIT2, NFATC1, EPGN, B2M, GDF3, CBLB, TNFRSF13B, HSPA4, SAA1, UTS2B, XCL1, TNFRSF1B, LGR5, RARA, TNFSF9, HLA-DQB1, TRIM22, IL38, FYN, OXT, SP1, RFXANK, BPIFB3, CMTM5, DEFB105A, CR2, RABEP1, APOBEC3G, DCK, PRLR, IFNGR2, RXFP1, ECD, MC4R, BPHL, IFNL2, AEN, F2R, DAXX, IL12RB2, APOM, VAV3, IL17A, LIMS1, TLR2, LTBR, MX2, RAF1, KLRK1, PSMD8, TMSB4Y, PTN, VAV1, RORA, DEFA3, NDRG1, HBEGF, CXCL2, IL10, CHUK, PROCR, IL15RA, TLR4, NR1D2, C5AR1, PIK3R1, FSHB, CXCR1, TNFRSF25, LCN1, FCER1G, IKBKB, IGF2R, CDNF, CACYBP, CTSG, IL17RE, CGB5, FLT4, SEMA4G, MICB, LTBP2, TAFA4, TNFSF4, RIGI, FGFR2, PIK3R2, HTR3B, LEPR, XCL2, HDAC1, TAFA3, FGF14, CASP3, TIE1, SFTPA2, TXK, PRKCG, CCN3, BMP7, TNFRSF1A, LRP1, DEFB127, AKT2, COLEC10, RFXAP, SERPIND1, MIA, STC1, FGF17, NR5A2, PSMD14, RAET1G, DEFB113, ARTN, PSMD4, FOS, ESRRG, BPIFB1, DUOX1, CYBB, ARRB1, OSGIN1, NPPA, BACH2, RETN, S100A7A, PTGER2, SLC29A3, DEFB110, RORB, AIMP1, VIM, TG, SEMA3E, NOX4, OLR1, IFNK, INHBB, IL3, DEFB124, DEFB1, HSPA6, CCL3L1, SORT1, BPIFB2, CCN2, TUBB3, AR, CBL, HLA-C, UBR1, DEFB103A, SHC4, GHRL, IL13, STC2, MUC4, TYK2, IL17RB, FURIN, HLA-DRB4, ULBP1, LOC102723407, S100G, IL34, RAET1L, CXCL13, CD19, NCR3, DEFB128, CGB8, IL27, CD48, CCL4, HSP90AA1, GAL, GUCA2A, IFNE, ICOS, KIR2DL4, DEFB126, IL36B, CNTF, TCHHL1, INSR, OBP2B, IL18, SEMA4B, IL3RA, GALR2, SPAG11A, IL1B, JAK1, EGFR, NR2F1, HDGF, PSMD6, PSMD13, PCSK1, TRIM5, PDGFRA, CXCL14, WFDC2, DEFB130B, STAB2, AVPR1B, IL24, MICA, DUOX2, CSF1, HTR3C, MC2R, TINAGL1, S100A7, CCL15, AQP9, SDC2, BTC, RARB, JUN, HAMP, NTF4, HLA-DMA, S100A8, KNG1, TLR3, JAK2, IL1RN, MUC5AC, PTAFR, LTBP3, BMP4, IL17RC, IL36G, NRP1, IGH, BMPR2, OSTN, CCL5, CTF1, SEMA3B, CXCL8, CXCR5, PLXNB3, BMP3, GMFG, NOD2, DEFB112, GIP, LGR4, HRG, CXCL11, BPIFC, POMC, PIK3CA, GAST, KIR3DL3, CHP1, RASGRP1, DEFB108B, BMP8B, DEFB129, PLCG2, SAA2, PTGFR, NR3C1, NRP2, FGF21, CMTM3, KCNH2, FABP7, LGR6, PTK2B, GDF2, IFI30, FGF12, TSLP, FGF11, S100A9, NR2E3, NR4A3, CKLF, CD247, DES, CLEC4M, OAS1, FGA, GCG, PIK3R3, PLSCR1, BLNK, NR2E1, CCR6, IL2, PRF1, TGFB3, CCR3, DEFA4, ANGPTL5, RNASE3, FASLG, CD1C, TYMP, PDGFRB, LCN8, LMBR1, NRG3, SSTR2, CTSB, PROK1, KIR2DL2, DEFB130A, HGF, MDK, IL4, RBP7, HSP90AB1, ULBP3, PSMB8, ESRRB, MC3R, UBXN1, TGFB2, EIF2AK2, ILK, S100A16, MASP1, DHX58, PDCD1, KRAS, NODAL, SOCS1, GFAP, NR2F6, NPFF, BPI, BPIFB4, CSF3R, OASL, CST4, NRTN, IL5RA, IRF9, IL33, CCL19, RAC2, APOBEC3H, TNFRSF8, FGF16, PLXNA3, IFNAR2, IL1R2, NRG2, RABEP2, PF4, INSL6, TNFRSF9, LTB4R2, PSMC1, VEGFA, BRAF, RORC, ROBO3, LTB, RBP1, NFYA, CMTM6, CALR, FAM3C, PPARA, LMBR1L, OPRK1, UNC93B1, LPA, TNFSF18, ACVR1C, SYK, CNTFR, ORM2, SEMG1, IL12RB1, UCN, SCG2, CCL18, PSMC5, SOS1, TNFRSF11A, NOX1, GALP, FGF22, GHRHR, TNFSF13, ISG20L2, BIRC5, HNF4A, KITLG, TNC, LACRT, TEC, TSHR, CD70, A2M, PPARG, ANOS1, CD8B, CDH1, HSPA1B, DLL4, MALT1, IAPP, TAP1, PTPN11, MAPK14, JAG2, NTS, PDIA2, IL2RA, ROBO2, BECN1, IGF1, THBS1, GCGR, ESR2, MET, WFIKKN1, BMP5, CRABP2, GNRH2, EPOR, INSL5, SHC3, ELN, IL2RG, FAM3D, PSME1, TAFA5, CMKLR1, F2RL1, DMBT1, PLCG1, MC1R, CORT, TK2, OBP2A, APOBEC3A, NOX5, PTPN6, VTN, IFNA8, LCN2, HLA-DQA1, SST, SPAG11B, CLDN4, NFATC2, IFIH1, MAP3K8, S100Z, LEFTY2, IFNA21, PROK2, CXCL16, DEFB125, SYTL1, PF4V1, HLA-A, NEO1, LEFTY1, CTSL, SH2D1B, ITK, TYROBP, FGF5, IFNA13, RBP2, CCL21, BMP10, PTGER3, SEMA3C, PAK6, TLR8, ESR1, GSK3B, AMBN, PSMD5, FGF10, CRH, ADIPOQ, SEMA5B, INHBC, CD3G, HLA-B, NFAT5, NFYC, INS-IGF2, HLA-DOB, LAT, RELB, RNASE2, BPIFA3, ITGAV, SLC10A2, PSMC4, IFNL3, DEFB104A, TNFRSF14, EDNRA, CMA1, KIR2DL3, UCN3, FABP2, CCL24, DEFB119, RHOA, VIP, FGF2, PGLYRP2, MSR1, PRKCA, PTGER4, GLP2R, GRN, TNFSF13B, DEFB107A, PPBP, IL11RA, CXCL3, GPR32, OGFR, ELANE, LRSAM1, PDGFRL, CCRL2, PRL, CD1B, CLEC11A, LTA, SLC22A17, EGF, AVPR1A, PGLYRP3, LBP, TRIM27, SOD1, CRHR2, IL6, HLA-DRB1, ADAR, GDF1, RAET1E, ADRB2, RBP5, IL13RA2, ADIPOR1, RARG, ZYX, FGFRL1, SLC40A1, PSMC6, LGMN, CD79B, FABP4, CXCL6, IL10RA, GNAI1, S100A12, CMTM4, MPO, RASGRP3, CXCL10, MAP2K2, NAMPT, IKBKG, IFNG, CCL25, NOX3, GLP1R, S100B, IL16, TNFSF11, RXRG, VEGFB, ITGAL, HLA-DQA2, HMOX1, AGTR2, CELA1, DKK1, CXCL12, NOD1, LEAP2, IL7, PLXNA4, NR1I2, SEMA4A, NFYB, ACVR1B, S100A11, HFE, OGN, LCN6, CMTM2, STAT1, MX1, NFKB1, DEFB4A, EDN3, MTNR1B, LYZ, INHBA, FCGRT, GRK2, KLRC1, PLAAT4, IGK, FPR2, KIR3DL2, SH3BP2, MASP2, TNFSF8, MIF, S100A2, NPPB, NMB, PTGS2, ADM2, ADA2, EBI3, ULBP2, SEMA7A, CYLD, KL, TNFRSF10B, LCN12, TRAF3, SHC2, ANGPTL2, IGL, PIK3R5, CSF1R, LTBP1, EDNRB, IL22, XCR1, NRG4, TSHB, HTR3A, TNFSF10, IFNB1, CSF2, LTF, GPR33, FSHR, PTH, C3AR1, RSAD2, DEFB4B, SFTPA1, PAK4, TNFRSF19, VIPR2, SOCS3, IL9, DEFB134, IRF7, GDF7, UCN2, BDNF, AKT3, ITGB2, NR0B1, SEMA3D, APOBEC3F, HLA-DRA, IFNA6, LEP, CGB1, NR1H2, PLXNB1
